Source: Rummagene, which extracts columns of genes from supplementary tables. Genes are given as human symbols even where the study used another organism, and not in the table's order.

Genes (22): PKLR PDK2 INSR MTOR FOXO3 MEAK7 PDK1 GSK3A IGF1 IRS1 IGFBP1 MLXIPL AKT2 IDE RICTOR GSK3B RPTOR IRS2 PCK1 G6PC1 DEPTOR PIK3R4
Column: main.nxml-Table_2-Sex

Genes (5): PCK1 MLXIPL AKT2 GSK3A RPTOR
Column: main.nxml-Table_3-Sex

Paper: PMC11016861
